Paper: PMC7203011 (part 2 of 2)
Source: Rummagene, which extracts columns of genes from supplementary tables. Genes are given as human symbols even where the study used another organism, and not in the table's order.

Column: 41388_2020_1259_MOESM4_ESM.xlsx-Sheet_1-Unnamed_2
Caption: identified 2148 differentially expressed genes (DEGs) in HCT116 TCF7L2KO versus TCF7L2WT cells (Supplementary Table **S3**)  Supplementary table S3
Genes (2001): A4GALT, ABCA5, ABCC2, ABCC5, ABCD1, ABCD2, ABHD2, ABHD3, ABL2, ABLIM3, ABO, ABTB1, ABTB2, ACADSB, ACAP1, ACBD7, ACCS, ACE, ACHE, ACLY, ACOT11, ACOT8, ACOX2, ACP3, ACSL1, ACSL4, ACSL5, ACSL6, ACSS2, ACTN4, ACTR3B, ACTR5, ACVR1C, ACVRL1, ADAM19, ADAMTS10, ADAMTS15, ADAMTS2, ADAMTSL5, ADAP1, ADCY6, ADCY9, ADD3, ADGRE5, ADGRV1, ADPRHL1, ADRB2, AFAP1L1, AFG1L, AGO4, AGPAT4, AHNAK2, AJM1, AK1, AK7, AKR1B10, AKR1C1, AKR1C2, AKR1C3, ALCAM, ALDH1A3, ALDH1B1, ALDH1L2, ALDH3B1, ALDH6A1, ALDOC, ALOX5, ALPP, ALS2CL, AMER1, AMH, AMIGO2, AMN, AMOT, AMOTL2, AMPD3, ANAPC16, ANKRD10, ANKRD13C, ANKRD16, ANKRD33B, ANKRD62, ANO1, ANO2, ANO7, ANP32A, ANTKMT, ANXA10, ANXA3, AOC1, AOPEP, AOX1, AP1S2, AP1S3, AP2A1, AP2A2, APBA1, APBA2, APC2, APOLD1, AQP3, AREG, ARFGAP3, ARFGEF3, ARFRP1, ARHGAP12, ARHGAP24, ARHGAP26, ARHGAP27, ARHGAP29, ARHGAP31, ARHGAP42, ARHGDIB, ARHGEF17, ARHGEF25, ARHGEF26, ARHGEF40, ARHGEF7, ARID3A, ARID3B, ARK2C, ARL14, ARL14EPL, ARL4A, ARL4C, ARL4D, ARL6, ARMC3, ARNT2, ARSG, ART5, ASAP2, ASMTL, ASPM, ASPNAT, ATOH8, ATOX1, ATP10B, ATP10D, ATP11A, ATP2C2, ATP5MC2, ATP6V0A4, ATP7B, ATP8B4, ATP9A, AVPI1, AXL, AZIN2, B2M, B3GALT5, B3GLCT, B3GNT3, B3GNT7, B4GALNT1, B4GALT1, BAG1, BARX2, BATF3, BBOF1, BBS5, BCAM, BCAR3, BCAS4, BCL11A, BCL11B, BCL2, BCL2L15, BCO2, BDH1, BDNF, BEAN1, BEND3, BEX2, BEX3, BHLHE41, BIK, BIN1, BIRC3, BLOC1S3, BLOC1S5, BLVRB, BMAL1, BMERB1, BMI1, BMP1, BNIP3L, BORA, BORCS6, BORCS7, BRME1, BSDC1, BTBD16, BTC, C11orf86, C12orf60, C1QL1, C1QL4, C1QTNF2, C1QTNF6, C1RL, C1orf116, C1orf226, C1orf87, C2CD4C, C4A, C4BPB, C4orf33, C6orf132, C9orf78, CA2, CA8, CAB39L, CACFD1, CACNA1B, CACNB3, CACNB4, CALB1, CALCOCO1, CALHM3, CAMK1D, CAMK2B, CAMK2D, CAMK4, CAPG, CAPN13, CAPN5, CASC3, CASP10, CASP4, CATSPER1, CATSPER2, CAVIN3, CBLN3, CBX7, CCAR2, CCBE1, CCDC102A, CCDC112, CCDC136, CCDC149, CCDC17, CCDC184, CCDC34, CCDC40, CCDC68, CCDC69, CCDC71L, CCDC80, CCDC82, CCDC86, CCDC9B, CCK, CCL22, CCN1, CCN3, CCN4, CCNI2, CCNJL, CCNO, CCNYL1, CCR9, CD22, CD33, CD36, CD55, CD59, CD7, CD70, CD8A, CDA, CDADC1, CDC42BPA, CDH1, CDH22, CDH4, CDK14, CDKN2C, CDKN2D, CDKN3, CEACAM1, CEACAM5, CEACAM6, CECR2, CELF5, CEMIP, CEMIP2, CENPV, CEP170, CEP19, CEP20, CEP295NL, CEP44, CEP55, CEP68, CFAP210, CFAP263, CFAP410, CFAP418, CFAP46, CGB2, CGB5, CGB8, CGN, CHCHD4, CHD8, CHMP1B, CHPF, CHRD, CHRM4, CHRNB1, CHSY3, CIDEC, CIRBP, CITED1, CITED2, CITED4, CKAP2, CKMT1B, CLCN1, CLDN9, CLDND1, CLDND2, CLEC11A, CLEC3B, CLIC3, CLIC4, CLIC5, CLN5, CLTB, CMPK2, CMTM7, CMYA5, CNDP2, CNTN1, CNTNAP2, CNTRL, COBLL1, COCH, COG3, COG6, COL13A1, COL16A1, COL17A1, COL1A1, COL27A1, COL4A1, COL4A3, COL4A4, COL4A5, COL4A6, COL5A3, COL7A1, COL9A3, COMMD3, COMMD6, COPB2, CORO2B, CPA4, CPEB2, CPM, CPNE3, CPOX, CPPED1, CPQ, CRACD, CRACR2B, CRADD, CRB2, CREB5, CREG2, CRIP1, CRLF1, CRYGS, CSF1, CSF1R, CSF2, CSF2RA, CSRNP1, CSRP2, CST6, CSTA, CTBS, CTH, CTR9, CTSB, CTSK, CTSL, CTTN, CTXN1, CUEDC1, CUL4A, CUL4B, CXADR, CYB5B, CYB5R1, CYB5R2, CYLD, CYP11A1, CYP19A1, CYP20A1, CYP24A1, CYP26A1, CYP2C9, CYP2J2, CYP4F11, CYP4F12, CYP4F3, CYP51A1, CYSRT1, DAB2, DACT1, DAND5, DAPK1, DAPP1, DCAF4, DCBLD2, DCTN3, DCTPP1, DCUN1D2, DDA1, DDIT4, DDN, DDR1, DDX28, DDX60L, DEGS2, DENND1A, DENND2A, DENND3, DGAT1, DGKA, DHCR7, DHDH, DHRS1, DHRS3, DHRS9, DHX57, DIAPH1, DIAPH3, DISP2, DKK1, DLG3, DLGAP1, DLL1, DLX2, DMAC1, DMBT1, DMGDH, DMPK, DMTN, DNAAF11, DNAH2, DNAH5, DNAI4, DNAJC1, DNAJC10, DNAJC12, DNAJC2, DNAJC6, DNASE1, DNASE2B, DNER, DNM3, DNMT3B, DOC2A, DOCK2, DOCK4, DOCK7, DOK7, DOLK, DOP1B, DPEP1, DPF3, DPH2, DPP4, DPY19L1, DPY19L3, DPYD, DPYSL4, DRAM1, DRC10, DRC11, DRC9, DRD1, DSC2, DSC3, DSG2, DSG4, DTNA, DTX3L, DTX4, DUOX1, DUSP10, DUSP2, DUSP4, DUSP5, DUSP6, DUSP8, DYNC1I1, DYNC2LI1, DYNLT3, DYSF, DZIP3, EBF3, ECHDC2, ECM1, EFNA2, EFNA5, EFNB1, EFNB2, EFR3B, EGF, EGR1, EGR3, EGR4, EHF, EIF4E3, ELF1, ELF3, ELFN1, ELFN2, ELOVL3, EML1, EMP1, ENGASE, ENO2, ENPP2, ENTPD5, ENTPD7, ENTPD8, ENTREP1, ENTREP3, EOMES, EPB41, EPB41L4A, EPHA10, EPHA2, EPHB3, EPHX4, EPS8, EPS8L2, EPS8L3, EPSTI1, ERAP1, ERAP2, ERFE, ERP27, ERVMER34-1, ESR1, ESYT1, ETS1, ETV1, ETV2, ETV6, ETV7, EVA1A, EXPH5, F10, F2R, F3, FA2H, FABP5, FABP6, FAHD1, FAM111A, FAM117B, FAM131B, FAM13B, FAM149A, FAM161A, FAM171A1, FAM216A, FAM219B, FAM222A, FAM3C, FAM76A, FANCL, FARP1, FASN, FAT1, FAXDC2, FBLIM1, FBLN1, FBLN5, FBN3, FBP1, FBXL18, FBXL2, FBXL3, FBXO27, FDFT1, FDXR, FEM1C, FGD6, FGF14, FGF18, FGFBP1, FGFR1, FHL1, FLG, FLNC, FLRT3, FLT3, FLVCR1, FMC1, FMN1, FMNL1, FN1, FN3K, FNDC3A, FOLR1, FOSL1, FOXA1, FOXO1, FOXP1, FOXQ1, FRK, FRMD3, FRMD4B, FRMD5, FRMPD3, FRY, FSCN1, FSD1, FSTL1, FSTL3, FSTL4, FTSJ3, FUNDC2, FUT2, FUT3, FUT8, FUZ, FXYD3, FXYD5, FZD1, FZD6, GAB1, GAB2, GAD1, GADD45G, GAL3ST3, GALK1, GALNT3, GALNT9, GAN, GAS2L3, GASK1B, GAST, GATA2, GATD1, GCAT, GCNT3, GDA, GDAP1, GDF11, GDPD5, GEMIN5, GET1, GFY, GGT1, GJA3, GJB3, GLI2, GLIS3, GLUL, GM2A, GNA15, GNAI1, GNB1L, GNE, GNG11, GNG13, GNG5, GNPDA1, GNPTAB, GOLGA7B, GON7, GPA33, GPALPP1, GPAM, GPAT3, GPC3, GPER1, GPR15, GPR162, GPR17, GPR37, GPR37L1, GPRASP3, GPRC5A, GPRC5C, GPSM2, GPT2, GPX3, GRAMD1B, GREB1L, GRHL1, GRIK2, GRIN2B, GRK4, GRPR, GRTP1, GSDME, GSG1, GSR, GSTA2, GTF2F2, GTF2H2C, GTF2H3, GYG1, H1-0, H2AC11, H2AJ, HABP4, HACD1, HAPLN3, HAS3, HBEGF, HCN3, HDAC11, HDAC4, HDAC9, HDDC3, HEATR3, HEATR6, HECW2, HEG1, HEPH, HERC3, HERC4, HES2, HEXA, HEXIM1, HIP1R, HIPK2, HIVEP3, HK2, HKDC1, HLA-DQB2, HLTF, HMGCR, HMGCS1, HMGN5, HMOX1, HOMER1, HOXA1, HOXA3, HOXB6, HPGD, HPS3, HPSE, HR, HRH1, HS3ST5, HSD17B13, HSD17B8, HSD3B7, HSH2D, HSP90AB1, HSPA1A, HSPA4, HSPB8, HSPD1, HSPH1, HTR1D, HYAL1, IBTK, ICA1L, ICAM5, ICOSLG, ID1, ID2, ID3, IDI1, IFI27L2, IFIT1, IFIT2, IFIT3, IFITM2, IFT54, IFT57, IGF1R, IGF2, IGF2BP3, IGFBP3, IGFBP6, IGFL1, IGSF1, IGSF3, IGSF5, IKBKB, IL10RA, IL15, IL18, IL1R2, IL1RAP, IL1RAPL1, IL1RN, IL20RA, IL21R, IL31RA, IL33R, ILDR2, IMP4, IMPDH1, INAVA, ING1, INPP1, INPP4B, INPP5D, INPPL1, INSYN1, INSYN2B, IQGAP2, IQGAP3, IRAG1, IRAK4, IRF2BPL, IRS2, IRX3, ISG20, ITGA1, ITGA3, ITGA6, ITGA9, ITGAV, ITGB1, ITGB4, ITGB6, ITGB7, ITGB8, ITGBL1, ITM2B, ITPKA, ITPKB, ITPR1, JAM2, JAM3, JAZF1, JHY, JUND, KALRN, KANK1, KAT2B, KBTBD2, KBTBD7, KCMF1, KCNA7, KCNC4, KCND3, KCNF1, KCNH3, KCNK1, KCNMB4, KCNQ3, KCNS3, KCTD12, KDM1A, KDM4B, KDM6A, KIAA0513, KIAA0825, KIAA1217, KIAA1549, KIAA1549L, KICS2, KIF12, KIF13B, KIF26B, KIF3A, KIF3C, KIF5C, KIF9, KIFC3, KISS1, KITLG, KLF11, KLF12, KLF2, KLF4, KLF5, KLF6, KLF7, KLF8, KLHDC8B, KLHL15, KLHL27, KLHL30, KLHL35, KLK10, KLK5, KLK6, KLK7, KLRG2, KMT2C, KMT5C, KRT13, KRT14, KRT15, KRT16, KRT18, KRT19, KRT23, KRT34, KRT4, KRT6B, KRT7, KRT8, KRT80, KRT86, KRT9, KRTAP2-3, KSR2, KYNU, L1CAM, LAGE3, LAMA3, LAMB3, LAMC1, LAMC2, LAMP3, LANCL3, LARGE1, LASP1, LATS2, LCN2, LDHAL6B, LDLRAD4, LETM2, LGALS9, LGR4, LHFPL6, LHX4, LIAS, LIAT1, LIF, LIFR, LIG3, LIMCH1, LIMS2, LIN54, LMLN, LMNA, LMO1, LMO2, LMO7, LNX1, LOC124903372, LOC400499, LONRF1, LONRF2, LONRF3, LOXL2, LOXL4, LPAR3, LPXN, LRG1, LRIG1, LRMDA, LRP4, LRRC20, LRRC27, LRRC61, LRRC73, LRRN2, LSAMP, LTA4H, LTBR, LY6D, LYL1, LYNX1, LYPD3, LYPD6B, LYVE1, LYZ, LZTS1, MAB21L4, MACC1, MACF1, MAFB, MAFF, MAGEB17, MAGED2, MAGI1, MAL2, MALSU1, MAMDC2, MAML2, MAML3, MAMSTR, MAOB, MAP1A, MAP1B, MAP3K14, MAP3K5, MAP6D1, MAP7D2, MAPK1IP1L, MAPK8IP3, MAPRE3, MARCHF4, MARCKSL1, MARCO, MARS2, MAST4, MATN2, MB21D2, MBNL3, MC1R, MCAM, MCF2L, MCFD2, MCTP1, MCU, MDGA1, MDK, ME2, MECOM, MEF2C, MEF2D, MEFV, MEIOSIN, MEIS2, MELTF, MERTK, MEST, METRN, METTL25, METTL8, MFSD12, MGAT5B, MGLL, MGST2, MID1, MIEF2, MIF, MILR1, MIMS1, MISP, MITF, MMD, MMEL1, MMP14, MMP17, MMP19, MMP20, MMP7, MOB3C, MOSMO, MOSPD1, MOV10, MPC2, MPP4, MPPE1, MPRIP, MPV17L2, MPZL2, MR1, MRC2, MRGBP, MROH6, MRPS22, MRPS26, MRTFA, MSMO1, MSRA, MSRB2, MSX2, MTARC1, MTCL1, MTERF1, MTERF3, MTHFD1, MTIF3, MTMR11, MTMR6, MTSS1, MTUS1, MUC13, MUC16, MUC3A, MUC4, MUTYH, MVD, MXD1, MYB, MYC, MYEOV, MYH14, MYH15, MYL9, MYO15B, MYO16, MYO1E, MYO5B, MYO7A, MYO7B, MYOF, MYPN, MYRFL, MYRIP, MZF1, MZT1, N4BP2L2, NAA40, NAB2, NABP1, NADK2, NALCN, NAPSA, NAT14, NAV2, NAXD, NAXE, NCF2, NCMAP, NCOR2, NDNF, NDRG2, NECTIN3, NEDD9, NEK2, NES, NEURL1B, NF2, NFATC2, NFIA, NFIB, NFKB2, NFKBID, NGEF, NHS, NHSL3, NIBAN1, NIBAN2, NINL, NIP7, NIPAL3, NIPSNAP3A, NKAIN1, NKX3-2, NKX6-1, NLGN3, NLN, NLRP2, NLRP4, NME3, NMNAT2, NOB1, NOLC1, NOS1AP, NOSTRIN, NOTUM, NPAS2, NPHP1, NPHS1, NQO1, NR1H2, NR2F1, NR3C1, NR4A1, NR6A1, NRARP, NRIP1, NRP1, NRP2, NSDHL, NSMCE2, NT5C, NT5C2, NT5E, NTF4, NTN4, NTRK3, NTSR1, NUAK1, NUAK2, NUCB2, NUDT14, NUDT16, NUF2, NWD1, NXPE3, OAS1, OAS3, OBSCN, OBSL1, ODC1, OFD1, OLFM1, OLFML2A, OLFML3, OMA1, OPTN, ORAI2, OSBP2, OSBPL2, OSBPL6, OSBPL7, OSCP1, OSGIN1, OTOP1, OTOP2, OTUB2, OTUD1, OXLD1, P2RX7, P3H3, PAAF1, PABIR2, PABIR3, PACSIN1, PADI2, PALB2, PALD1, PAM, PARD3B, PARD6B, PARP12, PARP14, PARP4, PARP9, PATZ1, PAX6, PBLD, PBX3, PC, PCBP3, PCBP4, PCDH1, PCDHB10, PCDHB13, PCDHGA11, PCID2, PCM1, PCSK6, PCYOX1L, PCYT2, PDCD11, PDCD4, PDE10A, PDE11A, PDE4B, PDE4D, PDE8A, PDGFB, PDGFC, PDIA5, PDLIM2, PDP1, PDP2, PDX1, PDZD4, PEBP1, PEG10, PELI2, PER1, PER2, PERP, PFKFB2, PFKFB4, PFKP, PGAM5, PGD, PGF, PGLYRP3, PGP, PHACTR2, PHF11, PHF3, PHGR1, PHLDA2, PHLDB1, PHLDB2, PHLPP1, PHYHIP, PIERCE1, PIF1, PIGB, PIK3AP1, PIK3R1, PIK3R4, PIM1, PIM2, PINX1, PITPNC1, PITPNM3, PJVK, PKD1L2, PKIB, PKIG, PKM, PLA2G6, PLA2R1, PLAC8, PLAC9, PLAT, PLAU, PLAUR, PLCB1, PLCB2, PLCB4, PLCD3, PLCH2, PLCL2, PLD6, PLEKHA2, PLEKHA4, PLEKHA6, PLEKHA7, PLEKHG1, PLEKHG3, PLEKHG4, PLEKHO1, PLIN4, PLK3, PLOD2, PLPBP, PLPP3, PLSCR4, PLXNA2, PLXNB1, PLXNB3, PM20D2, PMEPA1, PNMA1, PNMA2, PNPLA3, PODXL, PODXL2, POF1B, POGLUT2, POLR1A, POLR1G, POLR3G, POP1, POPDC1, POU2F3, POU5F1, POU5F1B, PPARA, PPAT, PPFIBP1, PPFIBP2, PPID, PPIL6, PPIP5K1, PPL, PPM1F, PPM1J, PPM1K, PPM1M, PPP1R14C, PPP1R15A, PPP1R18, PPP1R1A, PPP1R1B, PPP1R21, PPP1R3G, PPP3CA, PRICKLE1, PRICKLE2, PRIMA1, PRKAA2, PRKACB, PRKAR2B, PRKCE, PRKCQ, PRKD3, PRKG1, PROM2, PROSER1, PROSER2, PRR11, PRR13, PRR3, PRRG4, PRSS12, PRSS16, PRSS23, PRSS3, PRUNE2, PRXL2A, PSAPL1, PSD2, PSD3, PSMB10, PTGER2, PTGES, PTGR1, PTGS1, PTH2, PTHLH, PTK6, PTP4A1, PTPN13, PTPN21, PTPN22, PTPRH, PTPRJ, PTPRR, PWWP3B, PXDC1, PXDN, PXMP4, PXN, PYCR1, PYGO1, QPCTL, RAB11FIP5, RAB15, RAB20, RAB26, RAB27A, RAB27B, RAB31, RAB36, RAB37, RAB3IP, RAC2, RAD23B, RAD52, RADX, RAET1L, RALGPS1, RAMP1, RANGRF, RAP1GDS1, RASGRP1, RASGRP3, RASSF1, RASSF8, RB1, RBBP8NL, RBBP9, RBM24, RBM26, RBM47, RBMS1, RBMS2, RBP1, RBP7, RBPMS, REEP1, REEP2, REEP3, REN, REPS2, RFC5, RFX2, RGCC, RGS16, RGS9, RHBDF1, RHOBTB2, RHOH, RHOU, RHOV, RIC1, RIDA, RIMS2, RINL, RIPK4, RNASEH2B, RNASEL, RND2, RND3, RNF125, RNF128, RNF141, RNF152, RNF182, RNF223, RNF43, RNMT, RO60, ROPN1B, ROR1, RPE65, RPF1, RPIA, RPL21, RPS6KA5, RPUSD2, RRP9, RRS1, RTL8A, RTN1, RUNX1, RUNX2, RUSC2, RUVBL1, RWDD2A, RYR3, S100A2, S100A3, S100A4, S100A5, SAA1, SACK1A, SALL4, SAMD1, SAMD10, SAMD11, SAMD13, SAMD3, SAMD4A, SAMD9, SAP30, SAT1, SATB1, SATB2, SAV1, SBNO2, SC5D, SCAPER, SCARA3, SCARA5, SCARB1, SCEL, SCG2, SCG5, SCLT1, SCML1, SCN3B, SCNN1A, SCO1, SCRN2, SCRN3, SCUBE1, SDC4, SDCBP2, SDF2L1, SDR16C5, SEC14L2, SECTM1, SELL, SEMA3A, SEMA3B, SEMA3C, SEMA3D, SEMA4B, SEMA6A, SEMA7A, SEPHS2, SERAC1, SERINC2, SERINC5, SERPINA1, SERPINB1, SERPINB2, SERPINB5, SERPINB9, SERPINE1, SERPINF2, SERTAD1, SERTAD2, SERTAD4, SETD6, SETDB2, SGCE, SGK1, SH2B1, SH2D1B, SH2D3A, SH2D5, SH2D6, SH3BGRL2, SH3BP4, SH3D19, SH3KBP1, SH3PXD2B, SH3RF2, SH3TC2, SHB, SHC2, SHF, SHFL, SHOC1, SHOX2, SHROOM3, SIAE, SIGIRR, SIPA1L2, SIPA1L3, SIRT5, SIX2, SIX5, SKA2, SKAP2, SKIL, SLAMF7, SLC12A2, SLC16A10, SLC16A12, SLC16A14, SLC16A5, SLC17A7, SLC1A3, SLC22A23, SLC25A33, SLC26A7, SLC27A2, SLC27A5, SLC2A3, SLC30A1, SLC30A4, SLC35A1, SLC35F3, SLC35G2, SLC37A1, SLC38A2, SLC41A3, SLC43A2, SLC44A3, SLC44A5, SLC45A1, SLC46A3, SLC5A6, SLC68A1, SLC6A20, SLC7A2, SLC7A8, SLC9A5, SLC9A7, SLC9A9, SLC9D1, SLCO1B3, SLCO3A1, SLCO4A1, SLCO5A1, SLK, SLPI, SMAD2, SMAD6, SMAD7, SMAD9, SMARCA2, SMCO4, SMG7, SMIM20, SMIM29, SMIM5, SMKR1, SMPD1, SNAI2, SNAPC5, SNTB1, SNTB2, SNTG2, SNX33, SOAT2, SOBP, SOCS1, SOCS3, SORT1, SOWAHB, SOWAHC, SOX12, SOX9, SPARC, SPATA2, SPATS2, SPEF1, SPICE1, SPINK4, SPIRE2, SPNS2, SPNS3, SPOCK2, SPRR1B, SPRR3, SPRY2, SPRY4, SPRYD7, SPSB1, SPTB, SPTBN2, SPTLC3, SQLE, SQOR, SRGAP1, SRPX2, SS18L2, SSBP2, SSH1, SSX2IP, ST14, ST3GAL4, ST6GALNAC2, ST6GALNAC5, ST8SIA6, STAC3, STAMBPL1, STARD13, STARD4, STAT4, STBD1, STEAP1, STEAP4, STING1, STK32A, STK32C, STMN3, STOML1, STON2, STRA6, STX11, STX1A, STYK1, STYX, SULF2, SULT1C2, SULT2B1, SULT4A1, SUN2, SUPT20H, SUSD2, SVEP1, SVIP, SYBU, SYK, SYN1, SYNC, SYNE1, SYNE3, SYNE4, SYNM, SYPL2, SYT1, SYTL1, SYTL4, SYTL5, TANGO6, TARS3, TBC1D19, TBC1D2, TBC1D32, TBL1XR1, TBX3, TBX4, TBXAS1, TC2N, TCF7, TCF7L2, TCN2, TEKTIP1, TENM3, TENT5A, TEP1, TERF2, TERT, TES, TET1, TEX36, TFAP2A, TFAP2C, TFDP2, TFE3, TFF2, TFPI, TGFA, TGFB1, TGFB1I1, TGFBI, TGFBR3, TGIF1, TGM1, TGM2, TGM4, THAP4, THBS1, THNSL1, THSD4, TIGD1, TIMM10B, TIMM29, TIMP2, TINAGL1, TINCR, TIPE3, TJP2, TJP3, TLCD1, TLCD5, TLE5, TLN2, TM4SF1, TM4SF18, TM4SF4, TM7SF2, TM9SF2, TMC4, TMC8, TMEFF1, TMEM121B, TMEM123, TMEM131L, TMEM139, TMEM150A, TMEM184A, TMEM205, TMEM231, TMEM40, TMEM50B, TMEM59, TMEM61, TMEM63A, TMEM74B, TMEM80, TMEM86A, TMEM92, TMEM97, TMOD1, TMPRSS11E, TMPRSS13, TMPRSS4, TMSB4X, TMTC1, TNC, TNFAIP2, TNFAIP3, TNFRSF11A, TNFRSF1A, TNFSF12, TNIK, TNIP1, TNK2, TNNC1, TNRC6B, TNS1, TNS2, TNS4, TNXB, TOM1L2, TPR, TPRN, TPT1, TRABD2A, TRAF5, TRHDE, TRIAP1, TRIB1, TRIB3, TRIM21, TRIM36, TRIM55, TRIO, TRIOBP, TRIQK, TRMT13, TRPC3, TRPM8, TSC22D1, TSPAN1, TSPAN4, TSPAN5, TSPAN7, TSPAN8, TSPYL2, TTC22, TTC9, TTL, TTLL1, TTLL7, TTYH1, TUBB4A, TUBB6, TWNK, TXK, TYW2, UBA2, UBALD2, UBE2E3, UBE2L6, UCHL3, UCN2, UFM1, UFSP1, UGCG, UGDH, UGGT2, ULBP2, ULK1, ULK2, UNC13D, UNKL, UPK3B, UPP1, USP11, USP17L7, USP34, USP35, USP49, UTP15, UTP20, UTP3, UTS2, VANGL2, VEPH1, VGLL3, VILL, VIPR1, VPS36, VSIG10, VSIR, VSNL1, VXN, WARS1, WDFY1, WDR7, WFDC2, WFDC3, WHR1, WNT11, WNT16, WNT3, WNT3A, WNT6, WNT7A, WNT7B, WNT9A, WSB2, WTIP, WWC3, XDH, XPA, XPNPEP3, XRCC4, YAP1, YBX2, YDJC, YME1L1, YOD1, YPEL5, ZBED2, ZBED6, ZBTB21, ZBTB38, ZBTB42, ZBTB9, ZCCHC12, ZCRB1, ZDHHC2, ZDHHC20, ZDHHC6, ZDHHC9, ZEB1, ZFP30, ZFP90, ZHX1, ZMIZ2, ZMYM2, ZNF114, ZNF141, ZNF18, ZNF185, ZNF219, ZNF225, ZNF239, ZNF25, ZNF280A, ZNF296, ZNF337, ZNF33B, ZNF354A, ZNF358, ZNF385A, ZNF385B, ZNF385C, ZNF419, ZNF462, ZNF467, ZNF485, ZNF512B, ZNF516, ZNF580, ZNF584, ZNF597, ZNF607, ZNF608, ZNF614, ZNF615, ZNF641, ZNF654, ZNF704, ZNF75D, ZNF771, ZNF778, ZNF804A, ZNF821, ZNF823, ZNF827, ZNF83, ZNF831, ZSCAN5A, ZSWIM3, ZSWIM4, ZSWIM6

Column: 41388_2020_1259_MOESM2_ESM.docx-0-Gene_feature
Caption: We confirmed that murine intestinal organoids do not survive inactivation of Tcf7l2 (Supplementary Fig. **S1**)  Supplementary table S1
Genes (8): APC, BRAF, CTNNB1, KRAS, PIK3CA, SMAD4, TGFBR2, TP53

Column: 41388_2020_1259_MOESM11_ESM.docx-0-Antigen
Caption: for ChIP-qPCR/qRT-PCR, and antibodies for immunodetection experiments are listed in Supplementary Tables S9 and **S10**  Supplementary table S10
Genes (12): CDKN2C, CDKN2D, ITGA3, ITGB7, ITGBL1, KLF4, LAMB3, LEF1, RUNX2, TCF7, TCF7L1, TCF7L2
